Paper: PMC12427603
Gene lists read by software from the paper's tables and supplementary files (Rummagene). Names were converted to human gene symbols, whatever the organism studied; row order is not kept.

Column: NIHMS2099504-supplement-1.pdf-8-Gene; NIHMS2099504-supplement-1.pdf-8-Unnamed_1; NIHMS2099504-supplement-7.xlsx-Sheet_1-Table_S6_List_of_CRISPR_sgRNA_and_shRNA_sequences_used_for_validation_studies
Genes (8): CDH2 DAG1 NLGN1 PFN1 PTEN ROR2 SFPQ VCAN

Column: NIHMS2099504-supplement-2.xlsx-Sheet1-Table_S1_CRISPR_sgRNA_sequences_used_in_the_study; NIHMS2099504-supplement-4.xlsx-Sheet1-Table_S3_Guide-level_feature_scores; NIHMS2099504-supplement-5.xlsx-Sheet1-Table_S4_Primary_screen_summary_results
Genes (644): AAK1 ABHD17A ABHD17B ABHD17C ABHD6 ABI1 ABI2 ABL1 ABL2 ABR ACTB ACTG1 ACTN1 ACTN2 ACTR2 ACTR3 ADAM10 ADAM22 ADAM23 ADCY1 ADD1 ADD2 ADD3 ADGRB3 ADGRL1 ADGRL2 ADGRL3 ADORA2A ADORA2B AGAP2 AGAP3 AGRN AKAP1 AKAP12 AKAP5 AKAP7 AKAP9 AKR1A1 ALDOC ANXA5 AP1G1 AP1S2 AP2B1 AP2M1 AP3D1 APBA2 APBB1 APH1A APP ARC ARF1 ARF4 ARF6 ARFGAP1 ARFGAP3 ARFGEF2 ARHGAP22 ARHGAP39 ARHGAP44 ARHGDIA ARHGEF2 ARHGEF7 ARHGEF9 ARL6IP5 ARL8B ARPC2 ARPC5L ARRB2 ATAD1 ATG9A ATP1A3 ATP2B1 ATP2B4 ATP6AP1 ATP6V0A1 ATP6V0C ATP6V0D1 ATP6V1B2 ATP6V1C1 ATP6V1D ATP6V1E1 ATP6V1F ATP6V1G1 ATP6V1H ATP8A1 AURKA AXIN1 BACE1 BAIAP2 BAIAP3 BCL11A BCR BIN1 BLTP1 BSN BTBD9 C1QBP C1QL1 CABP1 CACNA1H CACNA2D1 CACNB1 CACNB2 CACNB4 CADM1 CADPS2 CALD1 CAMK1 CAMK2B CAMK4 CANX CAPRIN1 CAPZB CASK CASKIN1 CDC42 CDH2 CDH23 CDK5 CDK5R1 CDKL5 CFL1 CHD4 CHMP2B CHRM3 CHRNA10 CHRNA5 CHRNA7 CHRNB1 CLCN3 CLPTM1 CLSTN1 CLSTN3 CLTA CLTB CLTC CLU CNN3 COMT CPEB1 CPEB3 CPEB4 CPSF2 CRIPT CRK CRKL CRTC1 CSNK2B CSPG5 CTBP1 CTBP2 CTNNB1 CTNND1 CTTN CTTNBP2 CUL3 CYFIP1 CYFIP2 CYTH1 CYTH2 DACT1 DAG1 DAGLA DAPK1 DBN1 DBNL DGCR8 DGKE DGKQ DGKZ DIAPH1 DICER1 DISC1 DLG1 DLG3 DLG4 DLG5 DLGAP4 DMD DMXL2 DNAJB1 DNAJC5 DNAJC6 DNM1 DNM1L DNM2 DNM3 DOCK1 DOCK7 DPYSL2 DPYSL3 DRD4 DROSHA DTNBP1 DVL1 DVL3 DYNLL2 EEF1A2 EEF1D EEF2 EFNA5 EFNB1 EFNB2 EFNB3 EGLN1 EHD1 ELAVL1 ELAVL2 EPHA3 EPHA4 EPHA7 EPHB2 EPN1 EPS15 EPS15L1 EPS8 ERBB2 ERBB4 ERBIN ERC1 ERC2 EXOC2 EXOC3 EXOC4 FARP1 FBXL20 FBXO45 FKBP1A FLNA FLOT1 FLOT2 FMR1 FRMPD4 FUBP1 FXR1 FXR2 FXYD6 FYN FZD1 FZD5 GABBR1 GABRB3 GABRG2 GAD1 GAPDH GDI2 GHRL GIPC1 GIT1 GIT2 GLRB GNB5 GPC1 GPC4 GPC6 GPER1 GPHN GPM6A GRID1 GRIP1 GRIPAP1 GRK2 GRK3 GRM8 GRN GSK3B GUCY1A1 GUCY1B1 HAP1 HIP1 HIP1R HNRNPA2B1 HNRNPA3 HNRNPAB HNRNPD HNRNPH1 HNRNPH2 HNRNPK HNRNPM HNRNPU HOMER1 HOMER2 HOMER3 HRAS HSPA8 HTT IGF1R IGSF9B IL1RAP INA IQSEC1 IQSEC2 ITGA2 ITGA5 ITGA8 ITGB1 ITGB5 ITPKA ITPR1 ITPR3 ITSN1 KCNAB2 KCNC1 KCNC3 KCNC4 KCNJ11 KCNJ8 KCNMB4 KCNQ5 KIF5A KLHL17 KPNA1 KPNA2 KPTN LAMA4 LAMA5 LAMB2 LAMC1 LAMP1 LHFPL4 LIN7A LIN7C LPAR2 LRFN1 LRFN3 LRFN4 LRRC4B LRRTM4 LYN LZTS3 MADD MAGI1 MAGI3 MAP2K1 MAPK1 MAPK10 MAPK14 MAPK3 MARCKS MARCKSL1 MARK2 MDGA1 MECP2 MPDZ MPP2 MTOR MYH10 MYO5A MYO5B MYO6 MYO9A NAPA NAPB NAPG NBEA NCAM1 NCKAP1 NCS1 NCSTN NDRG1 NDRG2 NECTIN1 NECTIN3 NEDD4 NEFH NEFL NEFM NETO2 NF1 NGDN NGEF NLGN1 NLGN2 NLGN3 NOS1AP NPTN NPTX1 NPTX2 NPTXR NR3C1 NR3C2 NRCAM NRG2 NRG3 NRGN NRN1 NRP1 NRP2 NRXN3 NSF NSMF NTN1 NUFIP1 NUMB NUMBL OLFM2 OPHN1 P2RX2 P2RY1 PABPC1 PACSIN2 PAFAH1B1 PAK1 PAK2 PARN PCBP2 PCDH17 PDE4A PFN1 PFN2 PHB1 PHB2 PICALM PICK1 PIN1 PIP5K1C PLAT PLCB1 PLCB3 PLCB4 PLCG1 PLD1 PLEKHA5 PLEKHG5 PLS3 PNKD PPFIA1 PPFIA3 PPM1H PPP1CA PPP1CC PPP1R9A PPP2CA PPP2R1A PPP2R1B PPP2R2A PPP3CA PPP3CB PPP3CC PPP3R1 PRKACA PRKAR1A PRKAR1B PRKAR2A PRKAR2B PRKCA PRKCD PRKCE PRKCG PRKCI PRR7 PRRT1 PRRT2 PSEN1 PSEN2 PSENEN PTEN PTK2 PTPRA PTPRD PTPRF PTPRS PUM1 PUM2 PURA QKI RAB10 RAB11A RAB11B RAB14 RAB18 RAB1A RAB1B RAB21 RAB26 RAB2A RAB33B RAB35 RAB3A RAB4A RAB4B RAB5A RAB5B RAB5C RAB6A RAB6B RAB7A RAB8A RAB8B RAC1 RAC3 RAP1A RAP1B RAPGEF4 RAPH1 RBMX RELA RGS7 RHEB RHOA RIMBP3B RIMS4 RNF10 RNF19A RNF216 ROCK2 ROGDI ROR2 RPH3A RTN3 RTN4 RTN4R SACM1L SCAMP1 SCRIB SDCBP SEC22B SEMA3A SEMA4F SFPQ SGTA SH3GL1 SH3GL2 SH3GL3 SH3GLB2 SIPA1L1 SIRT2 SKP1 SLC10A4 SLC16A1 SLC29A1 SLC2A4 SLC30A1 SLC30A3 SLC3A2 SLC6A1 SLC6A6 SLC6A8 SLC8A1 SNAP23 SNAP29 SNAP47 SNAP91 SNAPIN SNCA SNX1 SORT1 SPARC SPTAN1 SPTB SPTBN1 SPTBN2 SRC SRCIN1 STAT3 STAU1 STAU2 STON2 STX12 STX16 STX1A STX2 STX3 STX4 STX6 STX7 STXBP1 STXBP3 STXBP4 STXBP5 SV2A SYDE1 SYDE2 SYN3 SYNE1 SYNGAP1 SYNGR1 SYNGR2 SYNGR3 SYNGR4 SYNJ1 SYNJ2 SYP SYPL1 SYT3 SYT9 TACC3 TANC1 TANC2 TAOK2 TENM3 TERF2 TIAM1 TMEM163 TNIK TPD52 TRIM3 TRIM9 TRIO TSC1 TSC2 TUBA1A TUBB TUBB2B TUFM UBA52 UBE3A UNC13B USP46 USP8 VAMP1 VAMP2 VAMP3 VAMP4 VAMP7 VAPA VCAN VCP VCPIP1 VDAC1 VHL VPS11 VPS16 VPS18 VPS33B VPS35 VPS45 VTI1A WASF1 WASF2 WASF3 WASL WFS1 WLS WNK1 WNT3A WNT5A YES1 YWHAE YWHAG YWHAH YWHAQ YWHAZ ZDHHC5

Column: NIHMS2099504-supplement-6.xlsx-Sheet1-Table_S5_Hits_identified_from_primary_screen
Genes (104): ABL2 ADAM10 ADD1 ADORA2B AGAP3 AP1G1 AP2M1 ARF4 ARHGAP22 ARHGAP44 ARHGDIA ARRB2 ATP2B4 ATP6V0C ATP6V1B2 ATP6V1C1 BACE1 BLTP1 CADM1 CAPZB CDC42 CDH2 CFL1 CHRNA7 CHRNB1 CLCN3 CLSTN1 CLU CRIPT CRKL CTNND1 CTTN CYTH1 CYTH2 DAG1 DBN1 DGKZ DROSHA DVL1 EEF2 EFNB1 ERC1 EXOC2 GDI2 GPC4 GUCY1B1 HNRNPA2B1 HNRNPK IL1RAP ITGA2 KCNMB4 LAMA4 MAPK3 MYO6 NAPA NLGN1 NLGN2 NSF NTN1 NUFIP1 OPHN1 PDE4A PFN1 PFN2 PHB1 PLCB4 PLEKHA5 PPP2CA PPP2R2A PPP3CA PPP3CC PRKCG PTEN PTK2 PTPRA PUM1 RAB10 RAB14 RAB1A RAB5B RAPGEF4 RAPH1 RHOA RNF19A SCRIB SEC22B SFPQ SIRT2 SKP1 SNAP23 SRC STX4 SYNJ2 TMEM163 TRIO TSC1 TUFM UBA52 USP8 VAPA VCAN VCP VPS35 YWHAQ
